Paper: PMC9349284
Gene lists read by software from the paper's tables and supplementary files (Rummagene). Names were converted to human gene symbols, whatever the organism studied; row order is not kept.

Column: 41598_2022_17559_MOESM1_ESM.xlsx-Sheet1-Unnamed_1
Caption: to provide a high ADAR3 expressing glioblastoma cell line condition24. Differential expression analysis identified 64**1**  Supplementary Table S1
Genes (391): A1BG, ABCC12, ABCG2, ACADS, ACSM3, ACSS1, ACTL8, ADA, ADARB2, ADM2, ADRA2A, AIF1L, AK4, AKAP6, ALG6, ALOX5AP, ALX1, AMIGO2, ANGPT4, ANGPTL4, ANP32E, ANXA8L1, APLP1, ASB18, ASTN2, AZGP1, B3GALT4, BCL2A1, BCL7A, BEAN1, BGLAP, BLM, BLZF1, BNC1, BTBD16, C14orf132, CACNA1H, CALCA, CCDC138, CCDC181, CCL26, CCL3, CCNE2, CCR10, CCR4, CCT6B, CD22, CD83, CDCA7, CDKN1A, CEACAM21, CEP135, CEP55, CES4A, CFAP161, CHORDC1, CHST1, CHST9, CLSPN, CNKSR3, COL10A1, COL17A1, COL21A1, COLGALT2, CP, CPAP, CREG1, CRIP2, CRYAB, CTSF, CUBN, CYP1A1, DCDC2C, DCSTAMP, DDX10, DDX3Y, DEFA4, DEUP1, DIRAS3, DMD, DMRT1, DMTN, DNAH12, DNAJB7, DNAJC25-GNG10, DNTTIP2, DOK5, DSC1, DUSP26, E2F8, EAF2, EFNA3, EFNA4-EFNA3, EGR1, EIF1AY, ELAC1, ELF5, EPS8L2, ESCO2, ESRP1, EXO5, EXTL1, F2RL2, FABP5, FAM107B, FAM111B, FAM229B, FAM3B, FBLN7, FBXO2, FCGRT, FDXR, FGG, FIBIN, FIBP, FIGNL1, FKBP5, FNDC5, FOS, FOXF1, FSD1, GABRA2, GALNT13, GALNT7, GBA3, GCHFR, GET1-SH3BGR, GGACT, GGCT, GNG11, GPATCH4, GPR183, GPR42, HCAR2, HDAC5, HEATR4, HEY1, HILPDA, HLF, HMGCS1, HMGN3, HNF4A, HOXC5, HSPA1A, HSPA1B, HSPA6, HSPB7, HTR4, HTRA1, HTRA3, HYAL3, IFNLR1, IGFBP4, IGFL2, IGFL3, IGFN1, IL1RAPL2, IL20RB, IL32, IL6, INKA2, ISM1, ITGA7, ITGB7, ITK, IYD, KATNAL2, KAZN, KCNE2, KCNJ12, KDM5D, KITLG, KLF15, KLHDC7B, KLHL4, KLHL5, KLRC3, KNDC1, KRT31, KRTAP7-1, LACTB2, LAYN, LDHD, LECT2, LMNB1, LOC101059915, LYAR, LYPD6, MAPK11, MARCO, MASP1, MBP, MCAM, MELTF, METTL18, MFNG, MGARP, MGAT5B, MIEF2, MIURF, MKI67, MLXIPL, MMP25, MNS1, MOV10L1, MPHOSPH6, MPP7, MTUS2, MXD4, MYO16, MYO18B, MYO1F, MYOM1, MYT1, NANOS3, NCKAP1L, NDRG1, NEDD1, NEUROG2, NFATC4, NFE2L2, NGF, NLGN4Y, NLRP3, NOP58, NOS3, NPIPB11, NR4A1, NRXN3, NUP210, NUP35, OLAH, OLFML3, OSCAR, PAOX, PAPLN, PARD6A, PBDC1, PBK, PCSK4, PDE4C, PFKFB4, PIGR, PLEKHB1, PLK4, PLPP7, PMAIP1, PMEL, PMP22, PODNL1, POF1B, PPM1N, PPP1R9A, PRICKLE4, PRPF38B, PRR5L, PRR9, PRRG2, PRSS53, PSG9, PSTPIP2, PTCHD4, PTGIR, PTGS2, PTX3, QPRT, QRFP, RAB6B, RAET1G, RASAL2, RASEF, RASGRF2, RASSF6, RBM34, RDH12, RDH5, REN, RGMA, RGR, RHBDL1, RIMKLA, RINL, RIPOR3, RND1, RND2, ROBO4, RPS6KA1, RRS1, SAGE1, SCG5, SCUBE3, SDC3, SERPINA1, SERPINA12, SERPINA3, SERPINE3, SFRP2, SH3BGR, SHC4, SIGLEC9, SLAMF9, SLC11A1, SLC24A3, SLC24A5, SLC26A9, SLC38A5, SLC7A11, SMIM34, SMPDL3B, SNTA1, SOAT1, SPACDR, SPAG4, SPRY1, SPTLC3, SPTSSA, SPX, ST8SIA5, STAC2, STK39, STUM, SULT1C3, SYCP2L, SYNE2, SYT7, TAF1A, TAS1R1, TCEAL8, TCFL5, TDRP, TFAP2C, TFF2, TGIF2LX, THAP10, THOC1, THSD4, TIPIN, TKTL1, TLR3, TM7SF2, TMC3, TMEM102, TMEM131L, TMEM132B, TMEM191B, TMEM200C, TMEM225B, TMEM9, TNFSF12-TNFSF13, TNFSF18, TPH1, TRIML2, TRO, TRPT1, TSGA10IP, TSHZ1, TSPAN2, TTC13, TTC29, TUNAR, TXNRD3, ULBP1, UPF3B, USP9Y, UTY, VAMP8, VENTX, VPS37D, VSTM2A, VWA5B2, WDR72, WWC3, XAF1, XIRP2, XKR3, ZBED3, ZC3H6, ZFP36L2, ZFY, ZMAT1, ZNF195, ZNF256, ZNF449, ZNF554, ZNF583, ZNF620, ZNF845, ZNF888, ZP1, ZP2, ZP4
